Paper: PMC6963791 (part 1 of 3)
Gene lists read by software from the paper's tables and supplementary files (Rummagene). Names were converted to human gene symbols, whatever the organism studied; row order is not kept.

Column: mmc2.xlsx-STable1C-Unnamed_2
Caption: tube, ovary, or peritoneal tumors that developed in the induced backcrossed mice (details in **Table S1**)  Table S1. Genomic Features of HGS Mouse Models, Related to Figure 1
Genes (12): RICTOR E2F7 APC2 WWOX ANKRD11 NUMB FOXO3 RAD17 SKP2 MAPK15 PIK3R1 ATM

Column: mmc6.xlsx-STable_5-Supplemental_Table_S5_List_of_Matrix_Index_genes_related_to_Figure_5_The_genes_were_identified_in_Pearce_et_al_2018_PMID_29196464
Caption: other human solid cancer datasets (Pearce et al., 2018). The 22 Matrix Index genes (**Table S5**)  Table S5. List of Matrix Index Genes, Related to Figure 5
Genes (22): COMP LGALS3 COL1A1 COL6A6 CTSG LAMC1 ANXA1 FBLN2 ANXA6 FN1 LAMA4 HSPG2 COL15A1 LAMB1 VCAN VWF TNXB AGT COL11A1 ABI3BP ANXA5 CTSB

Column: mmc7.xlsx-STable_6A-Supplemental_Table_S6A_List_of_687_orthologous_genes_differentially_expressed_in_60577_vs_HGS2_and_sufficiently_detected_in_ICGC_related_to_Figure_7_FDR_0_0001_logFC_3
Caption: had human orthologs in the ICGC dataset of primary pre-treatment HGSOC tumors (Figure 7A; **Table S6**)  Table S6. Classification Genes and Enriched Pathways, Related to Figure 7
Genes (676): CDH6 HOXA4 NDRG4 ENAH MRC2 OGN KYNU TLN2 VGLL3 TRIM29 PCDHGA4 FOXO6 EPS8L1 ADM2 UNC5A DLX5 RYR1 OAS3 ACTA2 RASIP1 USHBP1 GRB14 CAP2 LSAMP TAMALIN PCDHGB7 COL6A3 TACSTD2 HAPLN1 LIMS2 SACK1F PTPN22 DNAJC6 SLC25A35 NEGR1 AGER SNAI1 ALDH1A1 CEL ITGBL1 GZMB KCNK5 ZIC1 CCN5 EMILIN1 TRIM5 FUT2 MMP7 BACE2 EDN2 LGALS2 ESRP1 PYGM GPR176 HOMER2 PDK4 IL2RB GJA5 IGF2 CPED1 TBXA2R KCTD14 RFTN2 CLDN15 COL24A1 ENTPD2 EFCC1 PCDH12 DES PCDHGA12 ANO9 ANGPT1 GJB1 ZFHX4 LGALS7 VNN1 CNTN4 A2M TSHR TEK TMEM184A SFRP2 ADAM22 MMP13 PDE11A PRPH SH3RF3 RIC3 CILP FMO4 CTRL MACROH2A2 NDUFS5 MAPK10 SCG2 JPH2 LEFTY2 LRRN1 SPARCL1 AIF1L LRRC32 MYOM1 FAM167A PRRX2 SAMD12 DPT AMY2B ASPN PGAM2 FXYD2 CASZ1 HOXA7 CIMAP1B CNRIP1 SLC2A13 CHGA SYT8 CPS1 MMP2 ABCC9 KRT7 CCDC160 SIX1 MOXD1 CTH PHYHD1 ADCY4 CDH5 IL17RB ANGPTL1 WNT6 MROH2A PADI3 KRT19 GPR4 FBLN5 SERINC2 ASPHD2 PON1 NKG7 CYP2E1 RPL29 GATA4 ACP1 CLMP PCDHGB1 NCMAP TGFB1I1 TSHZ2 RASAL1 KCNE4 SLITRK6 HOXA9 RSPO3 HAND2 HOXD8 MDGA1 PLN FUT1 RETN FOXQ1 NRGN EGFL7 ST14 SVEP1 GABRE CCL8 HSPB7 CPE CLDN5 PSD2 PRR15L DLL4 IGSF10 LUM CYTL1 TFR2 POSTN PENK ESPN RHOJ SH3BGR NPAS2 SLC39A4 ADAMTS6 TMEM255A PCDHGA6 PRELP SRPX PLA1A TNNT3 GCNT3 SPOCK3 RAPGEF4 UCP3 TSHZ3 ABCA6 CD207 CRISPLD2 IL11 LEF1 MYLK CLEC11A STAC3 EPN3 SLC27A6 EOMES PTPRM THBS2 RADIL AOC3 DMKN CCM2L CRISPLD1 RASGEF1A CXCL12 TMPRSS2 ANO7 LDB2 CLEC12A APOL6 KLRD1 IGSF9 SH2D2A EBF1 WNK2 SH2D4A ST8SIA1 COL5A1 GREB1 HMCN2 COL23A1 CRLF1 HOXC4 MAMDC2 COL11A1 SLC18A2 COL8A2 NXF3 PRKCH CHODL CITED4 DPYD CDKN1C NOTCH3 CPXM2 CIDEC MATK GFRA2 ALPK2 MYL11 APOA1 CD163 SYT15 PDGFRB MMRN2 CLDN7 SOX17 TFCP2L1 AGT MAL2 SATB1 TLL1 FOXA3 WDR86 TIE1 CNN1 GZMA KLHL14 SLC23A3 COL1A1 FBLN7 MGLL WASF3 RIMS4 KLK1 INMT COL12A1 CXCL17 KCND2 CTHRC1 INKA2 ITK GPIHBP1 SAMD3 NOX4 SKAP1 CYP7B1 CCDC92 SLC2A12 COL5A3 RBP7 EVA1A REG3G ATP1B1 TRHDE KLRK1 BMAL2 ADD2 NID2 SFN OXTR CCDC85C SPTB PRRX1 ALKAL2 PRDM1 TSPAN15 TDG WNT10A NAALADL2 PCK1 RRAGB CFAP251 PLA2G5 DIO2 CCSER1 CPZ TRNP1 CLIC6 CDA EMCN CHST4 EDIL3 PTN NOTCH4 FOXA2 GALNT5 SFRP1 HOXB2 MFAP5 ERP27 MYO5C CRABP2 TGFA CCDC30 ROR2 COMP SERPINI2 RAB17 TLR9 PPP1R26 FAP NALCN SHANK3 BAALC LONRF2 TMEM45B MYRIP CYYR1 ARSI CFTR C1QTNF3 ORM1 BMP1 ACER2 CBS EFS ITIH3 MYOM2 DMBT1 OSR2 PIANP GPX3 CECR2 CD163L1 PRICKLE1 ZYG11A SLC13A5 NID1 CYSTM1 CXCL9 ACOT4 COL7A1 CDC50B PEG3 ADAMTS15 STAR MMP14 FBN1 SPOCK2 HOGA1 TMEM100 TSPAN12 HPDL REEP1 HMGA1 MPZL2 NTN1 EPAS1 ATP1A2 PCOLCE2 P2RX5 OMD SLC13A4 CFD MMEL1 IRF7 FIBIN CACNA1C ADAMTS12 PTGR1 CDH13 SLAMF7 APOD LRRC17 GNG4 ARHGEF15 PIP5K1B ORM2 CAPN6 MALL ALK AMN GPR63 HMGCS2 CTSK OBSCN KRT18 TMEM163 RNF152 NFATC4 MYL7 CCL11 TMC5 CREB3L1 MGAT3 BCAT1 CYP4B1 NPW TOGARAM2 GNMT SOD3 LRRC4C MYO15B FGFBP1 GPRC5A STC1 CADPS2 POF1B PCSK9 SRPX2 CD8A KIF26B ADAM12 FREM1 AOAH NIPAL2 VWF FNDC5 PLIN4 HPX NR2F1 SLC34A2 GLDN CHDH COL27A1 ADAMTSL2 GIPC2 RASL12 RYR2 DDR2 MMRN1 DCHS2 FAM171A1 LRRC15 KCNIP2 ADAMTS16 PROM1 FBN2 CYFIP2 TACR1 AMHR2 GUCY1A2 CUZD1 GRHL3 PDLIM3 RPS2 ACTG2 DMRTA1 FMOD ECM2 BGN KRT15 SH3BGRL2 KRT8 TAGLN RORC ASIC3 EEF1AKMT3 SEC14L4 NPY SLC2A4 IFI44 GJB2 PCDHGA2 ACTR3B COL1A2 ASPRV1 ASTN2 PKNOX2 RNF182 EMID1 VIPR1 NKD2 TFF2 AKAP6 ALDH1L1 PODNL1 KCNK2 PTGDS MAT1A FBXL7 BTNL9 CHP2 HOXD4 ISM1 KLF15 SLC38A3 NEB AASS EBF3 HOXA6 PCDHGA11 FXYD3 COL26A1 QPRT PDGFRL FAM174B MBOAT1 RECK CYP11A1 HGFAC MYH11 OAS2 FNDC1 MUC1 MEOX2 TNNI2 MBOAT2 MRO PLIN5 HTR2B HEYL GABRA3 RSPH1 MARCO MS4A14 KLHL4 HOXC6 SEC16B UBD SLC2A10 EPYC LHX2 MFAP4 DNAJA4 PPP1R1A GATA2 SGCD ZAP70 IFIT3 PTPRN2 CNTNAP3 PODXL2 SGIP1 GPC6 TIMP4 PDZRN3 FGF7 PCDHGA10 ST6GALNAC5 SLC6A13 CLXN NTRK2 EDNRA RAB39B MX1 HOXB5 ALB SLC3A1 PLVAP SERPINB7 CYP2R1 TMEM150B SNED1 ADIPOQ MATN3 MAPT HNF1B C7 UGGT2 PTCH2 ACE2 SMOC2 ACSM3 NFASC MKX TLE2 NSUN7 TUBB4A LSR ADORA1 TMEM182 TNC ITGB6 PPARGC1A COL8A1 GALNT16 NXPH3 PIGR JAM2 SLC7A10 SERPINF1 HOXA3 DPYSL3 KCNK3 GJA4 VCAN LMOD1 MSC ELOVL7 KCNQ3 TNNI1 CPXM1 FGFR4 TDO2 LHX1 FMO1 COL3A1 OSCAR LAMA2 REC8 GLIS3 CPB1 DISP2 PRTG ALAD PCDHGB2 PRXL2A TMOD1 ERG HOXA10 PROM2 SACK1G RELN SBSPON ITGA1 PIEZO2 PTPRU UBXN10 CDO1 LRATD2 DNM3 RNASE1 EPHX3 ABLIM2 PARD6B PRKCQ THBS3 DNAJC22 SLC25A34 RNF43 CMYA5 HOXC5 HECW1 FEZ1 ANTXR1 RUNX1T1 CLDN1 SPINK1 DPEP1 ADRA2A GPNMB COL28A1 SACK1A

Column: mmc4.xlsx-STable_3A-Supplemental_Table_S3A_List_of_unique_genes_clustered_into_18_modules_related_to_Figure_3_Modules_highly_associated_with_mouse_model_tumors_are_highlighted
Caption: 18 coordinately expressed gene programs associated with distinct biological pathways and/or processes (Figure 3A; **Tables S3**)  Table S3. WGCNA ICGC Modules, Related to Figure 3
Genes (394): SMARCAL1 DTX3 MRPS27 ARHGEF2 CCDC8 NSUN6 PYGO2 SLC22A17 LYSMD1 COL18A1 TCTN3 SOX12 ZNF485 PCDHB6 THNSL1 CPXM2 C12orf60 TMEFF1 ARL6 NPAS3 TUBD1 ZNF667 ADAMTS9 PPP1R10 COXFA4L2 PRELP GEMIN6 ZKSCAN5 ZC3H8 UNC50 KRTDAP KIFAP3 CAPN6 ATP1A2 STK33 RNF122 CBX2 CADM4 FGF17 FAM171A2 HSDL1 APPL2 SBK1 EEF1AKMT3 EML5 NAB2 TSPAN9 ZNF33B ZNF461 SOX11 KLRG1 KRCC1 CA14 SUOX PGM5 ZSCAN21 ZNF566 ZNF285 GSTA4 EFEMP2 PHOSPHO2 KIF27 C20orf96 TTI2 ZNF570 OLFM2 WBP1 FAXDC2 COL9A3 DCP1B ARHGEF40 TMCC2 EMX2 CASTOR1 GDF11 ZNF786 ANKRD27 PLCG1 CYTL1 LRRN2 FAM234B FAM117B ZNF606 ZNF793 YAE1 BANP SEMA6C PNMA3 ZNF853 PKIA ZNF345 ZSCAN18 N4BP2L2 TRO ZNF14 SFRP5 PAQR8 AKAP3 PMS1 FRA10AC1 SMIM30 KCNIP1 TTLL4 CLHC1 ZFP82 HEMK2 DNMT3A CAMK1G MAPDA SEMA6A ACTR3B PIP4K2B TGIF2 MKS1 PRUNE1 TEAD2 ZSCAN9 ARMCX1 DACT2 FBXO17 CCDC102A IFT88 CXCR4 C12orf76 FAM124A ZNF232 PLEKHG4B PTK7 LSM14B TP53TG3D ANKS1B DHX57 TMEM221 BBS2 EMID1 SPATA7 TAFA2 TCTN2 POLG2 KCNIP3 GLT8D1 CLSTN3 PKIG USP21 LY6H FLRT3 CCDC181 NELL1 ZNF763 ZFP14 OPN3 FZD2 ELP1 GAL3ST3 DRC11 METTL3 ZFP2 GIN1 RCOR2 LMAN2L MEST HOXC4 ARV1 SLC29A1 GNPAT GJC2 DPH5 TTLL1 NCAM1 ZNF443 ZNF571 COQ5 KAZALD1 POGLUT1 SHF SCG5 CD200 KIZ PEX5 GPC2 IFT52 RSPO1 CLUL1 PACRG CTDSP1 GEMIN2 ZNF709 NTF3 ZNF564 KCNG1 ZNF420 DMKN NDRG2 ZNF713 LUC7L3 BEND5 EFNB3 BCDIN3D LRATD1 NAALADL1 LIPT1 IGLON5 MARF1 MITD1 FILIP1 WDR12 LTBP4 LMBR1L ZNF526 SMO ZNF239 ZNF585B BOC MTRFR PPP1R1A BLMH MSI1 TNNI1 PANK1 MORN4 TRIM27 ETFBKMT ALPL LNP1 ZNF260 PCP4 TK2 FAM110B CREB3L4 SALL2 VANGL2 FBN3 ZSCAN16 ZNF679 TMEM59L HMGA2 NKAIN4 CAMKMT METTL24 MTERF4 TYW3 HARS2 HIF3A PHF23 DDX25 IL11RA ECRG4 SUPT3H ZNF425 FXYD1 PREB BMP7 AGPAT1 LAMA1 TCF7L1 MAGED2 ZNF875 ZNF439 ZNF30 PPIL3 PAM EPHB4 COX15 JADE1 NAPEPLD C2orf76 TEFM WARS2 PKP4 PAIP2B ZNF529 TMEM260 HIBCH GNAZ COL9A2 ANK2 ANKRD65 ZFP42 ING4 IGSF9 DGLUCY CTNNA2 ZFP30 IGIP ORC5 ELMOD3 FAM227B PRCD ZNF589 ZNF382 MMACHC FBN2 ADPRM ZNF691 ZNF644 CFAP36 FAM229B TMEM98 CHST10 KIF5A CCDC77 LGR6 ZNF496 CCDC3 EEF1A1 TMEM216 PBXIP1 EFS FGFR1 MLH3 RBM4B ZNF286A SULT1C4 ZNF219 PARS2 GFAP KLF15 ZNF829 C3orf18 SERTM1 ZNF214 BDH2 OARD1 NUP133 ZSWIM3 MACROH2A2 KBTBD6 ITM2C ZNF790 TTC23 GCK CETN3 ATAT1 FXYD6 GPATCH1 ANO2 ZNF567 MARCKSL1 ANKRD45 ZNF135 EID2B ZNF599 ADAM33 LARS1 ARHGEF25 CCDC146 DENND2A TCEAL5 CPXM1 SLC4A3 ZNF607 SUPT20H WDR5B HDHD2 ZNF230 MAP2K6 WTIP ZNF830 CYYR1 SAMD13 ZBED8 FZD10 COL25A1 ZNF568 ZNF572 IPO11 DPY19L3 PRR3 BCL2 NOVA1 PTCH1 LGR5 LCMT2 ZNF569 ZNF84 TULP3 MEIS1 KLHL12 PARD6G SDK1 NAALAD2 CDKN1C THBS3 ZC4H2 TP53TG3C DDX50 ZNF660 MYO3B ZFP69B ZNF397 EDN3 FANCM CCND2 ZNF423

Column: mmc4.xlsx-STable_3A-Unnamed_1
Caption: 18 coordinately expressed gene programs associated with distinct biological pathways and/or processes (Figure 3A; **Tables S3**)  Table S3. WGCNA ICGC Modules, Related to Figure 3
Genes (1243): FBXO38 SPOPL FAM13B SBNO1 RNF11 ELF1 PPM1H TMTC3 ARMC1 PDCL DBT SENP1 ACBD3 PEX26 APPL1 TRIP11 ZDHHC17 SNTB2 SYNCRIP FBXO30 PTPN14 GORASP2 ARHGAP5 ZNF614 ZNF124 DUSP16 MBD5 MIB1 TMEM185B ZNF629 STT3B MTPN DDX6 PCDHGC3 TNPO1 ZNF664 EPS15 KDM5A FNIP1 KLHL24 SLC11A2 GTF2H3 IPO8 ERGIC1 ZNF618 CIP2A PARD3B PIK3R2 ADNP SMCR8 ARID5B RFWD3 CLCN3 TMED7 TDG KMT2A OSBPL11 CRY1 PCNP PTAR1 ATXN1 IL6ST ZNF484 POLR1B DHX29 TMX1 RNF216 EIF4E SLC35D1 LUZP1 FPGT STAG1 STRN3 PPP2R5E SMARCC2 B3GALNT2 EHF CLIP1 KIF21A CDC42SE1 NAA30 ATP9A FBXL3 VPS41 MAVS MEF2A CSNK1G1 SGPL1 UBE4A LRRC58 BICD2 PRR11 RANBP2 PDCD6IP SELENOI VHL CCNG2 BUB1 ARHGAP21 PHF3 MTMR3 IKZF2 SLC25A24 KAT7 THRAP3 EXOC6B MFN1 RNF2 RAB30 MTX3 KLF12 ZFP91 UTP20 ADSS2 RBMS1 UBQLN1 ZNF551 TCF20 EXOC8 MYO9A POLR2A CAMSAP2 LCA5 SLC30A1 DOP1A KIF11 PHACTR4 ARHGAP11A ARL5B PTPN11 SERINC1 PSD3 MLLT10 ICE1 PEAK1 ZNF845 ADAR FAM199X ZC3HAV1L RECQL SGMS2 GLS TGFBR2 USP46 MOB1A ZMIZ1 TRPM7 CPNE3 GIGYF2 ERCC4 DYNLL2 CSNK1A1 GSTCD ACAP2 ABL1 DIP2B STX17 LRRC40 KIF14 RRN3 PRMT3 SOS1 NOS1AP METTL14 OGFOD1 PTPRG CCDC186 TRUB1 PRDM10 GPR107 KAT6A GBE1 ADAM17 DNAJB4 BCL9 PDE12 CCDC138 ARL8B PHF20L1 CREBZF CASP8 PDPK1 WDR20 ETV3 RDX FCHO2 STXBP5 KCTD7 PDIK1L LIMD1 TMEM140 TSN EIF3A CELF1 RNF150 GAS2L3 TMOD3 CNOT6L DCP1A TBC1D5 TOR1AIP2 LRRC8B PAK2 RAB21 ABRAXAS2 EDC3 PBRM1 NSF NOLC1 GMFB RBM7 JAK1 CNST SSPN RANBP6 SMAD2 TECPR2 SSX2IP MAGI1 RANBP9 ARHGEF12 GPR180 TRMT10A PPM1B USP54 BRWD3 DCAF7 YAP1 VPS35 UBE2W CDC73 ASCC1 HNRNPK PGM2 TTK MED13L SMAD5 LNPK RNF169 BZW1 PPFIBP1 ANKRD40 KLHL28 ITPRID2 LYPLA1 GNA12 HMGCS1 USP6NL PDZD8 CTNNB1 TMEM184C TRAM1 HNRNPU GNL3L TSPYL1 ANKRD12 NR1D2 ATP6V1C1 NPTN ARL15 OTUD4 SIN3A CCNY WDR3 MORF4L2 ZBTB40 TMPO CDYL KDM2B MAP4K3 EFCAB14 ZFR ADD3 DDI2 KIF5B CRK SMC1A ZBTB34 KPNB1 GLCE RPRD2 RAD54L2 GAB1 RRP15 ZNF689 ZNF100 PPP3R1 SLFN5 LIMS1 CAND1 HIPK3 SNX30 PLEKHA8 RBM12 SPRTN SOAT1 SPART SLC35A3 CCDC117 LGR4 FRS2 ZC3H13 GARRE1 LPIN2 FNDC3A ZFP64 ZNF292 FBXO34 OPA1 RNF6 BRD10 SLC30A7 RYK NAB1 IMPA1 URB1 STIL TEX2 ASXL2 CLASP2 CDC14B KDM3B DNAJC3 DAG1 ACLY ZNF426 N4BP2 TFAM FAM91A1 POFUT1 RNF38 GPATCH8 DNAJC13 COPB1 KAT6B TLR3 ABHD13 PGM3 KMT2E HOOK3 ZBTB6 ABI1 SLC12A6 STXBP3 ZNF770 TOPORS PHC3 BICRAL CLIC4 AP1AR QKI ST13 RSF1 AP3M1 DNAJB14 PIK3C2A CDC27 FBXW8 PUM1 DDX3X GCC2 XPOT WASHC2C UBE2N PCYOX1 TCP11L2 PKP2 MAN2A1 RPRD1B TTC33 WDTC1 SLMAP PPM1K PIGN G3BP2 UGDH LRCH3 IPO7 REST RIF1 WDR11 TNS1 DNAJC24 CNOT6 TNKS2 RO60 RAB10 NRAS AP1G1 ERCC6L2 SRGAP2C TOR1AIP1 RSRC1 ZNF24 SP3 XPO4 RPP14 RHOT1 KIF2A ATP2A2 GCNT1 ARNT HNRNPF TASOR2 XRN1 ACADM ROCK2 TNRC18 ZSCAN29 ANKEF1 TADA1 PPP1R8 EIF2AK2 LIN9 AEBP2 SMNDC1 SLC71A2 TMEM127 MAPK14 FAR1 RBFOX2 MEX3C SMG8 PUS7L POLR1A MIER3 NAA25 CDC42BPB ZNF776 SUZ12 DNAJB9 KPNA1 ZNF621 PRKCE SLC10A7 EPC2 TMEM65 PALM2AKAP2 MRE11 SEC22B PNPLA8 PRKAA1 TRIOBP LZTFL1 ENAH MORC3 RSPRY1 SNX4 CUL4B RTL6 SMC3 KIF1B GOLPH3 ZNF217 NBN TAF1 ZNF267 LIN52 CENPE VWA8 EIF4G3 ALG10B SDAD1 BMPR1A UCHL5 SRGAP2B DCTN4 LEMD3 BAZ1B SCYL2 FAM168B KIDINS220 LCOR FUBP1 NRBF2 CFAP97 NAA15 TOP1 CNN3 PDS5B CERS6 SLC2A1 CEP97 BCL2L11 C4orf46 ZYG11B PDP2 CAB39 CHUK RAB3GAP1 RALGAPB RRM2B ARFGEF2 TEX261 TMEM87B TRIM44 SLC35A5 RAB18 SPRED2 MARS2 TGFBRAP1 WDR44 KPNA6 ARID4A CLPX HOMER1 NDC1 TMEM87A TLK1 TRIQK ZNF623 USP12 ZNF701 PSMD5 COG5 DBR1 ZC3H7B ARHGAP35 ECT2 ABL2 POGK CCSER2 ZNF740 TVP23B SOCS5 UBXN4 OSBPL10 NBPF8 UBR1 GNG12 RAPGEF2 UEVLD TMED2 CEP120 ZNF318 MTF1 SMARCAD1 ABHD2 KLHL20 RBL2 ZNF609 DESI2 COPS2 ATXN1L ELF2 RPS6KA3 ABHD17B JADE3 FZD6 PLEKHA3 KLHL5 NT5C2 PDPR MED17 KLF7 MSANTD4 DCAF1 NBPF14 ACTR2 ZBED6 LNPEP PAQR3 TMEM245 KPNA3 CDR2 SLC7A1 FCF1 POLH USP8 TERF1 RSU1 KBTBD2 SMARCC1 ZNF737 SLC33A1 MAP4K4 TEAD1 ZNF669 TGS1 CPLANE1 PWWP2A CNOT8 C5orf22 CLASP1 VTA1 CDC14A TNPO3 WWC2 SRPK2 ABCE1 QSER1 RSBN1 PRKAR1A UFL1 ZBED4 CGGBP1 LATS2 DTWD2 UBE2G1 CHIC1 AZIN1 RBM27 RMND5A VEZT HACD2 IKZF4 LSM14A ERAP1 KCTD10 TMEM106B C5orf24 ZWILCH MSH2 RP2 TAOK1 ZNF468 ZNF92 DOCK9 UTP23 KIF20B PHF6 NSD1 KRABD5 CDC42EP3 SWAP70 FAM114A2 RCBTB1 SOCS7 TRIM23 HSPA13 TRRAP YIPF6 ZNF322 SOCS4 KIAA0232 DEK TM9SF3 ERC1 POLK BRPF3 ATP5MF-PTCD1 FBXO3 ZBTB38 ARL13B ZNF677 APAF1 HNRNPR SEC24A GPATCH11 NEK1 PUM2 SSH1 PJA2 ZNF708 C2orf69 HBS1L INPP4A KIAA1217 ELK1 TJP1 MCPH1 HMG20A TCEA1 MIS18BP1 RAPGEF6 KLHDC10 TRIM56 EFR3A PPP4R3B UTRN HK2 NFATC3 ADAM9 STRN KIF3A AMMECR1L SKIC3 NCOA3 GLYR1 KIF16B HYOU1 TMCC1 NDE1 SMC5 FYTTD1 AFF1 CCNT1 ZNF550 ZNF430 MINDY2 TMEM123 SOS2 RABGAP1 ISG20L2 GMCL1 AKAP11 MAPK8 COG6 VPS36 NDST2 VGLL4 DDX18 MATR3 DHX40 MAML1 POLR2M DEPDC1 TMED5 RBM12B ROCK1 PDGFC MAML2 YTHDF3 HP1BP3 L2HGDH SYNRG XPR1 DLG1 CASK FOXN2 CTNND1 STAG2 GZF1 BLTP2 SMC4 KBTBD4 CBLL1 NUP153 ZNF678 ZBTB41 ATL2 DCLRE1B WDR82 ZC3H15 TBCEL ACSL4 ZBTB33 LANCL1 ZNF106 MYH10 HERC3 DOCK7 RB1CC1 USP1 CENPL MAP3K2 COMMD2 NEDD1 BCL7A DCK WNK1 GPATCH2L MYNN RAI14 ATF1 TCF12 LRP12 RHBDD1 ANKFY1 SLC4A7 ANKRD13C APP APPBP2 RIC1 ERBIN INTS2 RFX7 BUB1B MBNL2 ZBTB10 CTDSPL2 AFTPH DYNC1LI2 LTN1 SAP130 NOTCH2 PIKFYVE NOMO2 ZNF827 NEK7 TAF1B BTAF1 SH3RF1 TNRC6B CSNK1G3 ZNF41 CTR9 MANEA YTHDC1 MAPK6 BAZ2B HOOK1 RNF41 MIGA1 CLIC5 E2F5 ANKIB1 AREL1 DCAF17 REL CTBP2 LEPROT DSG2 KIRREL1 LRIG2 KIAA0040 ANLN MAPK1 ATAD1 EIF2AK3 AHCTF1 ZNF436 HYCC2 ZNF148 PHF20 WAC DR1 MCFD2 ATP2C1 LRRCC1 WASF2 CKAP5 UBFD1 HEATR5B PRDM11 SGO2 ZNF134 RASAL2 SNRNP27 SPTY2D1 ANKS1A RAB6A GOLM2 COPA ATP11B EXOC5 FBXO28 GABPA LMAN1 G2E3 WDFY3 ARID1A ZNHIT6 LNX2 PANK3 GXYLT1 SLC25A30 VANGL1 PHIP EEA1 DYRK2 DSP COA7 IPMK IREB2 GPHRB LMBRD2 ZNF714 RAB5B AASDHPPT ZNF12 SART3 MFAP3 ALG10 INO80 TAF1A AP3S2 AP4E1 PPP1R12A TMEM192 XRN2 ATP2B1 FAM168A ERCC6 NAA35 SMARCA1 CHD6 CEP55 SCRN3 HS2ST1 HDX PICALM ASPH HNRNPLL RABL3 SENP2 ZSCAN12 SCRN1 GOLGA2 CKAP2 CERT1 SIRT1 FBXL18 GINS4 NSUN3 SPTLC1 SGPP2 ZNF268 LMBR1 KDM4A SEC23IP NLN R3HDM1 SHPRH RBMS2 SNX13 ZNF304 SLAIN2 CUL2 WDR36 MIMS1 ZNF646 VAV2 TGOLN2 ZNRF3 RAD23B MLLT1 PEX2 EIF4G2 RB1 SMAD1 MPZL1 SNX16 CDC23 GBF1 PRPF40A FEM1A CANX ACTR3 ATF2 NUMB ZBTB39 SERINC3 NUDT4B FKTN CSDE1 SERBP1 BTBD7 ZBTB11 NUP160 HBP1 NUFIP2 ZFAND1 PIK3CA SLC38A2 ZHX1 ARL6IP1 USP10 KIF3B EP300 YWHAZ FRRS1 USP22 ANO6 USP33 SEC24C CPSF2 PPARA STK4 HIPK1 BRMS1L GOSR1 RASA1 BCLAF1 AIRIM SRFBP1 TTBK2 SMC2 SSR1 MIER1 NDFIP2 NFAT5 TSTD2 MTDH EIF5 ADAM10 PRKDC ERCC3 EXOC2 SPIN1 RYBP URB2 CSRNP2 LARP4 ACTN1 YES1 UHMK1 ATE1 ACBD7 CTTNBP2NL OXR1 FBXL14 GAPVD1 DPY19L4 OTUD6B KLHL9 DCTD PALS1 HMGCR SEC24D PRDM4 ARPP19 ATP6V1A WDFY1 ATF6 FBXW11 FTO TMF1 MACF1 STX7 PRRC1 ITGAV SEC24B EXT1 TSPYL4 QTRT2 SH3BP4 ZKSCAN8 SKI MAML3 CTCF ALG11 YIPF5 ZNF281 NFYA SLC35E2B BLZF1 SPAG9 MAP4K5 NKAPD1 RNGTT SMURF2 TNKS DNAJC14 FNTB ANKRD17 SNRK CYTH3 USP9X BMPR2 ITCH YWHAQ HEATR1 USP37 TTC3 WDR47 YME1L1 STAM2 SEL1L CDC5L SLC71A1 PURA RAPGEF1 KDM3A ZNF207 UBP1 ORAI2 TMEM131 RIMOC1 B3GNT2 CCP110 MAGT1 BTBD9 NHLRC2 PLEKHA1 ATG2B NCKAP1 SMARCA5 MRPL19 CDC50A PARP4 PRKAR2A TMEM39A EIF2S1 VEZF1 CREBBP HINT3 IKZF5 PPIG CD2AP ITPRIPL2 NDST1 SDE2 LRCH1 DIS3 HERPUD2 PPAT NCOA2 TET2 RGP1 TWF1 HELZ NRIP1 GATC NCOA4 GALNT7 APOL6 ARID4B NBPF12 NUP58 UTP14C TAB2 HLTF RAD21 DDX21 ZDHHC20 CENPC RALGPS2 DCUN1D1 AFF4 RFC1 SMCHD1 PPP4R2 ZNF654 DCAF12 VPS4B SELENOT CMTR2 API5 RACGAP1 YY1 ATRN BBX EFNB2 CKAP2L PKN2 INCENP YEATS2 USP28 SETD2 ERLEC1 PCMTD1 MPP7 GTF2A1 SPICE1 MYCBP2 ATRX STAM STAU2 EGLN1 SUCLA2 MRTFB SLC38A1 LIN54 MTMR9 ZNF649 F11R STK38L RAB3GAP2 PIGK ARMCX3 UBE3A SLC25A32 MBTPS2 APC ATXN7L3B MTRR BPTF NDUFS1 ZNF532 VCL BMI1 KDM1B ASH1L LATS1 CERS2 ALS2 CTDSP2 CBL NCOA1 YTHDC2 SS18 ARHGAP42 NEU3 FUBP3 AGPS CRACD AKAP10 ACBD5 OXSR1 L3MBTL3 CDK17 DDX46 TAF2 POLDIP3 IL1RAP MTR SKIL ATF7IP UBXN7 SMAD4 SMIM15 THAP5 EPB41 ANP32E CMTM6 ZFX PLEKHM3 MGAT2 JMY ERLIN1 MTBP ATP13A3 CSNK2A1 TM9SF2 GTF3C4 G3BP1 HMGXB4 C11orf58 CLOCK SECISBP2L CALCOCO2 NCK1 GFPT1 RFC3 SERINC5 MCMBP PDS5A LLGL1 TRIP12 GRWD1 SNX19 C3orf38 RAVER1 VPS37A SLC25A46 SAMTOR ZBTB1 CCNT2 AHNAK ISY1-RAB43 MON1B BPNT2 ZZZ3 NEK4 CMIP OSBPL8 CREB1 PEX13 WASHC4 NMD3 ATAD2 TET3

Column: mmc4.xlsx-STable_3A-Unnamed_2
Caption: 18 coordinately expressed gene programs associated with distinct biological pathways and/or processes (Figure 3A; **Tables S3**)  Table S3. WGCNA ICGC Modules, Related to Figure 3
Genes (674): CBARP AXIN1 MT-ND2 AEN KRT6A FAM219A KLF4 TICAM1 B4GALT1 GRHL1 APOL1 TCP1 PANX1 PLEKHF2 E2F4 TSKU BHLHE40 STEAP4 TMEM201 HDAC10 NIBAN1 CASZ1 SYVN1 CCDC59 MAFF GTPBP8 ZNF185 CORO6 REC8 SOD2 STIM1 ZC3H3 CSRNP1 L1CAM SLCO3A1 MAPK1IP1L NACC1 WDR1 TNF GPAT4 LAMP2 CENPU GPR3 NCCRP1 CS GDE1 SLC12A7 TOR1A DIAPH1 TFE3 MACROH2A1 ECE1 CITED2 UBE2J1 UPK1B STK39 MT-CO2 FAM209A BBC3 EPB41L1 AKAP13 TMEM191C HOXA3 MUC4 SF3B4 ZNF598 RDH10 RC3H2 TNIP1 TMEM120B ARFGEF3 SREBF1 YARS1 SYNJ2 TPBG TFPI2 PGM1 IL4R IPPK VPS37C HTR3A NACC2 NR1D1 SLC67A2 UPP1 TNFRSF10D TNS4 SLC25A22 MYO1C MT-CO3 VAMP3 PPP6R1 EPC1 MASP2 DPP9 TACC1 DVL3 ARID3B TLE3 F3 ELL FOSL1 RABGEF1 EZR PEDS1 GGNBP2 VPS18 WNT7B ADGRG3 PTP4A1 MIDN MYRF LAMB3 GPRC5A MT-ND1 NIPAL1 CX3CL1 USP3 ALDH3B1 NOL4L RIPK2 FRMD8 BAIAP2L1 SLC25A25 TUFT1 ADM ITGB3 ZC3H11D DEPP1 ABCA1 NOL9 SCAMP2 MINK1 CCDC120 VPS9D1 DERL1 TRAF4 TNFAIP3 CHAF1A BCL6 TLE1 ZDHHC5 BCL10 PLEKHM2 HRK H1-4 APOBEC3B TRIM11 CXCL6 SPATA2 MTPAP POLE3 GID8 XDH CEP170B MAN2B2 LRRFIP1 LIF TMPPE DNAJB1 PGK1 EFNA1 MEF2D SFT2D2 H1-0 ULBP2 ARHGAP1 SEPHS2 PCNX3 GPR87 PVR CEP95 KDM6B MAPK7 SOWAHC CNOT11 UBE2A RARA KLF6 CYP4F11 MTRF1L VNN2 UIMC1 STK17A BNC1 PLEC SHC1 RND3 ANGPTL4 UGCG DUSP14 WDR45B CHP1 PIGA PROSER2 BAZ1A ZC3H12A KRT16 SHPK SLC25A39 GPRIN1 PLSCR1 ATMIN ZC3HAV1 AKIRIN2 PTTG1IP EPS8L2 PRR5-ARHGAP8 ANXA1 MTA2 TESK1 ITGB6 B3GNT7 DPP3 CCDC9B ADCY9 MAP3K8 STS USP43 PARD6B PER2 PHLDB2 DHRS9 SBNO2 SLC16A3 RND1 KLF16 EEIG1 ABCD1 SLC7A5 CYSLTR1 STK17B LTV1 SSH2 RIT1 SERPINB8 LRRC59 SULT1A4 ZBTB37 PI4KA WWP2 CYP26B1 FADS3 RAB5C KANSL2 SAMD4A HTATIP2 BRD9 VCP EDN1 NFIL3 SLC22A15 CCNL1 HSPA14 LONRF3 DHX37 FBRS RNASEH1 PTPN23 RARRES1 RAB9A NANP ETS2 HBEGF MKNK2 CLCN7 FAM107B SRPRA AKAP8 HIP1R WWC1 PLAA ATF3 SPAG1 SQSTM1 ANKLE2 NIBAN2 TRIB1 HERPUD1 MT-ND5 TRIM16 ZBTB2 BAG3 TPM3 STK24 TACSTD2 AP3D1 PIM3 HOXA1 SDC4 MT-ND4 DDA1 TNFRSF21 SMURF1 SLC25A33 RPS6KA4 HSPB8 SH3GL3 NUDT21 RAB14 ACSL3 YPEL5 BEST1 ARRDC4 USP31 PPP1R15A SLC41A2 KLF11 TTC9 GRK2 KLK6 SCAF4 SNAPC4 INPP4B AAK1 GATAD2A PPP4R1 RRAGC HCFC1 CRTC2 TNFSF9 SETD7 CYP4F3 DGKE TRIM62 LMF2 ANAPC2 PORCN C6orf132 YKT6 PLK3 ARF6 PCDHAC2 TP53INP2 ADGRF4 TVP23C MGRN1 MT-CO1 HSPA5 HCAR3 PSMD14 CFAP54 CLK3 PYGM TGFA ZDHHC7 ANXA7 MNT ICOSLG DUSP5 ACAP3 CHFR SEC14L1 RNF114 RNPS1 KCNJ14 RAPH1 GSK3B TSSK4 BICDL1 PRMT2IP PSMD2 RNF19B MTFR2 TSC22D2 H3-3B IL23A CGAS VDAC1 NFKBIZ SLC9A7 PSMD3 NTN1 SH3BP2 NFKB2 RALGDS RNF26 POM121 BCL3 LASP1NB RAP2B SLC35C1 ST3GAL1 SYT12 CABP4 TNFRSF12A CRYBG2 SHB TIPARP FUT3 UBASH3B CBX4 ITGA3 MROH1 RBM15 B3GNT5 CAST CHST11 LRRFIP2 RNF126 ANXA4 UBC TINAGL1 IER5 PER1 HGS ADCY3 GADD45A CSNK1G2 ACER3 CCNK LRRC8E SIK1 RIPK4 BCR FZR1 PPP2R5B OSBPL2 ZNF710 IER3 SBDS RELA IRF1 YTHDF2 FOXK1 TNFRSF10B OTUD1 POLR1F UTP15 ANKRD36C JUP LMNA PPTC7 EGFR WWC3 SLC25A34 SLC31A1 MAFK PCGF5 PHC2 NPLOC4 MT-ATP6 SNAI1 IRS2 DUSP8 R3HDM4 SPOCK2 EHD1 VSIR RNF223 SIRT7 SACK1H EPHA2 RAB2A SLC16A5 YRDC TBC1D25 PIP4P1 RAB1A OVOL1 NOM1 TLNRD1 HROB RAB11FIP1 SECTM1 YOD1 SLC35A2 GMEB2 FBXO32 LDHA RANBP3 CHRAC1 SLC37A1 CYRIB C3orf52 RIOK3 SACK1A WSB2 G6PD SOCS3 RHOF PARP15 LRCH4 DUSP12 ID1 EXOC3 SESN2 RIPOR1 PI4K2A DUSP4 ADGRF1 PGAP6 RBBP6 TSPAN17 STEEP1 CCL7 SYT7 ITPK1 CSNK1E ENDOU ZNF483 SETD1B ZCCHC2 IRAK2 BCAR1 NPAS2 IL15RA EEF1A2 CXCL2 EIF4H MFSD2A PNRC1 MAP1LC3B OPLAH MRTFA RHBDF2 ICAM1 PTPRH CCL20 RUNX1 ABHD3 FASN ELF3 FOXC1 CHIC2 ARPC4-TTLL3 FHDC1 PDLIM5 VPS37B SH3TC1 TNFRSF10A KLF9 NKX3-1 HYPK ABLIM2 SPRING1 EREG CPT1A LRRC1 ABCB1 ZNF628 TPCN1 PMM2 PRSS22 DUS3L B3GNT3 MELTF NRP2 NFKBIA CTTN BRD4 AREG TAF13 NOCT PTGES CAPN1 YTHDF1 SLC20A1 RIPK1 DNM2 RELT IGFBP3 CWC25 KRT23 MXD1 CYTH2 SMAP1 COQ10B KIF1C HNRNPM SLC2A6 SH3GLB1 POM121C NBPF10 REG3G RBM47 CD70 DAGLA ATG2A SH3BP1 SLC49A4 PLEKHA6 LDLR WTAP FAS BOP1 TRABD MT-ND4L UBE2I PLEKHM1 PACS1 CREB5 PMAIP1 TOB1 ADM5 RBM18 KTI12 SCEL TTC7A ZNF777 GRPEL1 CFLAR UBAP1 YY1AP1 USB1 TMEM63B PIM1 NT5DC3 PITPNM1 WDR55 MED15 AUNIP MDM4 SHROOM2 MYD88 MT-CYB ZNF778 ELOVL1 MUL1 CXCL1 MT-ATP8 CDCP1 ERO1A TMEM45B CLUH NHSL3 PGD CDV3 PML CHRNA5 SURF4 CSNK1D MSANTD3 CDR2L ZFAND5 HUS1 NPC1 ERRFI1 CDC42BPG NFKBID IL13RA1 SLC9A8 KLC2 BIRC3 ZBTB7A CYP27B1 STX3 RBM3 MALL ST14 TMEM63C DOCK5 UBE2D3 MFSD6 SHCBP1 DNAJC5 TRAPPC14 CXCL8 ADM2 MAMDC4 WIZ DENND3 CXCL3 EHD4 UTP3 MAP2K3 MT-ND6 CASTOR2 CDC42 PKM WIPI1 ASB6 RBM33 PLEKHN1
